Source: Rummagene, which extracts columns of genes from supplementary tables. Genes are given as human symbols even where the study used another organism, and not in the table's order.

Genes (11): MT-ND4, MT-ND2, MT-CO3, MT-ND1, MT-CO2, MT-ND6, MT-ATP8, MT-CO1, MT-ND3, MT-ATP6, MT-ND5
Column: medi-100-e24014.nxml--Gene
Caption: peripheral blood analyzing results showed that the white blood cell count was 3.82 × **1**  Platelet mitochondrial gene mutation statistics of the leukemia patientATPase8ATPase6COICOIICOIIICytbND1ND2ND3ND4ND5ND612S RNA16S RNANC3ANOLED-Looptotal

Paper: PMC7793417
